Paper: PMC4314585
Gene lists read by software from the paper's tables and supplementary files (Rummagene). Names were converted to human gene symbols, whatever the organism studied; row order is not kept.

Column: emm201493a.nxml--Chromosome_instability
Caption: Human genes commonly mutated in gastric cancer are listed in **Table 5**  Genes commonly mutated in gastric cancerRASA1FAM46DPLB1CNGA4EIF2C4ERBB2 (HER2)PTPRCARID1A
Genes (9): KRT20, CXCL17, CHGA, PGC, GKN1, GKN2, LIPF, REG3A, PGA3

Column: emm201493a.nxml--Unnamed_7
Caption: Human genes commonly mutated in gastric cancer are listed in **Table 5**  Genes commonly mutated in gastric cancerRASA1FAM46DPLB1CNGA4EIF2C4ERBB2 (HER2)PTPRCARID1A
Genes (9): LIPF, JCHAIN, GKN2, GKN1, PGC, KRT20, REG3A, CHGA, PGA3

Column: emm201493a.nxml--Gene_silenced_in_EBV_cancers
Caption: Human genes commonly mutated in gastric cancer are listed in **Table 5**  Genes commonly mutated in gastric cancerRASA1FAM46DPLB1CNGA4EIF2C4ERBB2 (HER2)PTPRCARID1A
Genes (21): CLDN3, MTCL2, HOXA10, FNDC4, CPLANE1, SCRN1, ESYT3, MAP1LC3A, B3GALNT1, C2CD4B, RHOF, OSBP2, CRAT, ERICH5, BMP8B, TMEM52, RCOR2, TPD52L1, TXNRD3, LDLRAD3, CAVIN3

Column: emm201493a.nxml--Gene_silenced_in_EBV_cancers_1
Caption: Human genes commonly mutated in gastric cancer are listed in **Table 5**  Genes commonly mutated in gastric cancerRASA1FAM46DPLB1CNGA4EIF2C4ERBB2 (HER2)PTPRCARID1A
Genes (18): MAP10, ZNF518B, RAB34, TSPYL5, ZFP28, ARHGEF10, HOXA1, ZNF813, CHST10, ZNF470, PRDM5, PCDHGC5, ZNF610, THNSL2, ZNF549, ZNF530, KRT7, NHLRC1

Column: emm201493a.nxml--Unnamed_1
Caption: Human genes commonly mutated in gastric cancer are listed in **Table 5**  Genes commonly mutated in gastric cancerRASA1FAM46DPLB1CNGA4EIF2C4ERBB2 (HER2)PTPRCARID1A
Genes (8): BCOR, GRIK1, EYA4, MUC6, WNK1, BNC2, KRAS, APC

Column: emm201493a.nxml--Unnamed_2
Caption: Human genes commonly mutated in gastric cancer are listed in **Table 5**  Genes commonly mutated in gastric cancerRASA1FAM46DPLB1CNGA4EIF2C4ERBB2 (HER2)PTPRCARID1A
Genes (8): SOHLH2, BCOR, MAMLD1, SMAD2, MACF1, RNF43, ABCA10, CTNNB1

Column: emm201493a.nxml--Unnamed_3
Caption: Human genes commonly mutated in gastric cancer are listed in **Table 5**  Genes commonly mutated in gastric cancerRASA1FAM46DPLB1CNGA4EIF2C4ERBB2 (HER2)PTPRCARID1A
Genes (7): CNGA4, TENT5D, ARID1A, AGO4, RASA1, PLB1, PTPRC
